Paper: PMC2882184
Gene lists read by software from the paper's tables and supplementary files (Rummagene). Names were converted to human gene symbols, whatever the organism studied; row order is not kept.

Column: v1.xml-TABLE_4-Symbol
Genes (26): DMTN, YES1, PPP1R8, CAV1, CDC42, DHFR, MAPK8, P3H4, EZR, PTPN6, RBBP4, PXN, HSPBP1, UBE2E1, DUSP3, MSH6, CAV3, ITPR3, OPTN, LRRFIP1, CLTC, FEN1, CTTN, WRN, ITGB3, CHAF1A
